Paper: PMC8216629 (part 3 of 3)
Gene lists read by software from the paper's tables and supplementary files (Rummagene). Names were converted to human gene symbols, whatever the organism studied; row order is not kept.

Column: atv-41-2149-s002.xlsx-Table_IV-Unnamed_26
Genes (2383): AADAC AANAT AARS1 AARS2 AARSD1 AASDHPPT ABCB1 ABCC1 ABCC2 ABCC4 ABHD12 ABHD16A ABHD2 ABHD3 ABHD5 ABHD6 ABL1 ABL2 ACAA1 ACAA2 ACACA ACACB ACADM ACAT1 ACE ACE2 ACER1 ACER2 ACER3 ACIN1 ACKR5 ACMSD ACOT1 ACOT2 ACOT4 ACOT7 ACOT9 ACP1 ACP2 ACP3 ACP5 ACSBG1 ACSBG2 ACSL1 ACSL3 ACSL4 ACSL5 ACSL6 ACSS1 ACSS2 ACSS3 ACTA1 ACTC1 ACTG1 ACTG2 ACTN1 ACVR1 ACVR1B ACVR1C ACVR2A ACVR2B ADA ADA2 ADAM17 ADAT3 ADCY1 ADCY2 ADCY6 ADCY7 ADCY9 ADH1A ADH4 ADH7 ADI1 ADK ADM ADPGK ADRA1A ADRA1D ADRA2A ADRA2B ADRA2C ADRB1 ADRB2 ADRB3 ADSS1 ADSS2 AFDN AFMID AGPAT1 AGPAT2 AGPAT3 AGPAT4 AGPAT5 AGT AGTR1 AGTR2 AGXT AGXT2 AHCY AHCYL1 AHR AHRR AICDA AIFM1 AIP AK1 AK4 AK5 AK7 AK9 AKAP1 AKAP11 AKAP12 AKAP13 AKAP14 AKAP17A AKAP3 AKAP4 AKAP5 AKAP6 AKAP7 AKAP8 AKAP9 AKR1A1 AKR1B10 AKR1B15 AKR1C3 AKR1C4 AKR1D1 AKR7A2 AKT1 AKT1S1 AKT2 AKT3 ALAD ALAS1 ALAS2 ALDH16A1 ALDH18A1 ALDH1A1 ALDH1A2 ALDH1A3 ALDH1B1 ALDH1L1 ALDH1L2 ALDH2 ALDH3A1 ALDH3A2 ALDH3B1 ALDH3B2 ALDH4A1 ALDH5A1 ALDH6A1 ALDH7A1 ALDH8A1 ALDH9A1 ALDOA ALDOB ALDOC ALG1 ALG13 ALG14 ALG3 ALG5 ALG8 ALOX12 ALOX12B ALOX15 ALOX15B ALOX5 ALOXE3 ALPL AMACR AMD1 AMHR2 ANGPT1 ANGPT2 ANGPT4 ANGPTL1 ANKRA2 ANPEP AOX1 APAF1 APC APEX1 APH1A APH1B APIP APLN APLNR APOA2 APOA4 APOB APOBEC1 APOBEC2 APOBEC3A APOBEC3B APOBEC3F APOBEC3G APOBEC3H APOC2 APOC3 APOC4 APOF APOL1 APRT AQP10 AQP2 AQP3 AQP4 AQP5 AQP6 AQP7 AQP8 AQP9 ARAF AREG ARG1 ARG2 ARHGDIB ARHGEF1 ARHGEF10 ARHGEF12 ARHGEF15 ARHGEF2 ARHGEF3 ARHGEF4 ARHGEF5 ARHGEF6 ARHGEF9 ARNT ART1 ARTN ASAH1 ASAH2 ASAH2B ASIC1 ASIC2 ASIC3 ASMT ASNS ASS1 ATF2 ATIC ATM ATP1A1 ATP2A1 ATP2A2 ATP2A3 AUH AXIN1 AZIN2 B3GALT6 B3GAT1 B3GAT2 B3GAT3 B4GALT7 BAAT BACH1 BAD BAK1 BAX BBOX1 BCKDHA BCL2 BCL2A1 BCL2L1 BCL2L10 BCL2L11 BCL6 BCO1 BCO2 BDH2 BDKRB2 BDNF BET1L BHMT BHMT2 BID BIRC2 BIRC3 BIRC5 BIRC6 BMP1 BMP10 BMP2 BMP3 BMP5 BMP6 BMP7 BMP8A BMP8B BMPR1A BMPR1B BMPR2 BPGM BPNT1 BRAF BRCA1 BTC CA1 CA3 CABIN1 CACNA1A CACNA1B CACNA1C CACNA1D CACNA1E CACNA1G CACNA1H CACNA1I CACNA1S CACNA2D1 CACNA2D2 CACNA2D3 CACNA2D4 CACNB1 CACNB2 CACNB3 CACNB4 CACNG1 CACNG3 CACNG4 CACNG5 CACNG6 CACNG7 CACNG8 CAD CALCRL CALML5 CAMK1 CAMK1D CAMK1G CAMK2A CAMK2B CAMK2D CAMK2G CAMK4 CANT1 CAPN1 CAPN10 CAPN11 CAPN2 CAPN3 CAPN5 CAPN6 CAPN7 CAPN8 CAPN9 CAPNS1 CARS1 CARS2 CASK CASP1 CASP10 CASP12 CASP14 CASP2 CASP3 CASP5 CASP6 CASP7 CASP8 CASP9 CAT CAV1 CAV3 CBL CBR1 CCL11 CCL2 CCL5 CCN1 CCN2 CCNA1 CCNA2 CCND1 CCND3 CCNE1 CCNE2 CCR2 CCR3 CD19 CD28 CD36 CD40 CD40LG CD47 CD80 CD86 CDA CDADC1 CDC25A CDC25B CDC25C CDC34 CDC42 CDC6 CDIPT CDK1 CDK18 CDK2 CDK4 CDK5R1 CDK6 CDK7 CDK8 CDKN1A CDKN1B CDKN2A CDO1 CDS1 CDS2 CDYL CEBPA CEBPB CEL CEPT1 CER1 CES1 CES3 CES4A CES5A CFH CFLAR CGN CHAC1 CHAC2 CHDH CHP1 CHPF CHPF2 CHRM1 CHRM2 CHRM3 CHRM5 CHRNA1 CHRNA10 CHRNA2 CHRNA3 CHRNA4 CHRNA5 CHRNA6 CHRNA7 CHRNA9 CHRNB1 CHRNB2 CHRNB3 CHRNB4 CHRND CHRNE CHRNG CHST1 CHST10 CHST11 CHST13 CHST14 CHST15 CHST2 CHST3 CHST4 CHST5 CHST7 CHST9 CHSY1 CHSY3 CHUK CILP CISH CITED2 CKB CKM CKMT2 CLDN1 CLDN10 CLDN11 CLDN12 CLDN14 CLDN15 CLDN16 CLDN18 CLDN19 CLDN2 CLDN20 CLDN22 CLDN23 CLDN3 CLDN4 CLDN5 CLDN6 CLDN8 CLDN9 CLIC2 CLPP CLU CMA1 CMAS CMPK1 CMPK2 CNGA2 CNGA3 CNGB1 CNGB3 CNKSR3 CNR1 CNR2 COASY COL10A1 COL11A2 COL1A1 COL1A2 COL2A1 COL5A3 COPS5 COQ2 COQ3 COX10 CPOX CPS1 CPSF1 CPSF3 CPSF4 CPSF6 CPT1A CPT1B CPT1C CPT2 CRADD CRB3 CRCP CREB1 CREB3 CREB3L3 CREB3L4 CREB5 CREBBP CRIPTO CRK CRKL CRLS1 CRYAB CSAD CSF1 CSF2 CSF2RA CSF2RB CSGALNACT1 CSGALNACT2 CSHL1 CSK CSNK1A1 CSNK1D CSNK2A1 CSNK2A2 CSTF1 CSTF2 CSTF3 CTF1 CTH CTNNA1 CTNNB1 CTPS1 CTPS2 CTSD CUL2 CUL3 CXCL12 CXCL8 CXCR5 CYB5A CYB5R3 CYCS CYP11A1 CYP11B1 CYP11B2 CYP17A1 CYP19A1 CYP1A1 CYP1A2 CYP1B1 CYP21A2 CYP26A1 CYP26B1 CYP27B1 CYP2B6 CYP2C18 CYP2C19 CYP2C8 CYP2C9 CYP2D6 CYP2F1 CYP2R1 CYP2S1 CYP2U1 CYP3A4 CYP3A5 CYP3A7 CYP46A1 CYP4A11 CYP4A22 CYP4B1 CYP4F11 CYP4X1 CYP4Z1 CYP51A1 CYP7A1 CYP7B1 CYP8B1 DAG1 DAGLA DAGLB DAPK1 DARS1 DARS2 DAXX DBH DBT DCN DCT DDC DDHD2 DDT DDX3X DEGS2 DFFA DFFB DGAT1 DGAT2 DGAT2L6 DHCR24 DHCR7 DHDDS DHFR DHFR2 DHPS DHRS3 DHRS4 DHRS9 DHX9 DIABLO DIRAS3 DKC1 DKK1 DLAT DLD DLG4 DMD DMPK DNAJA1 DNAJA2 DNAJA3 DNAJA4 DNAJB1 DNAJB11 DNAJB12 DNAJB13 DNAJB14 DNAJB2 DNAJB4 DNAJB5 DNAJB6 DNAJB7 DNAJB8 DNAJB9 DNAJC1 DNAJC10 DNAJC12 DNAJC13 DNAJC14 DNAJC15 DNAJC16 DNAJC19 DNAJC2 DNAJC21 DNAJC22 DNAJC24 DNAJC25 DNAJC27 DNAJC28 DNAJC3 DNAJC30 DNAJC5 DNAJC5B DNAJC5G DNAJC6 DNAJC7 DNAJC8 DNAJC9 DNM2 DOCK1 DOHH DOK1 DOK2 DOK3 DOK4 DOK5 DOK6 DOK7 DOT1L DPAGT1 DPEP1 DPEP3 DPH5 DPH6 DPM1 DPM2 DPM3 DPYD DPYS DPYSL2 DSEL DTD2 DTYMK DUSP1 DUSP10 DUSP11 DUSP12 DUSP14 DUSP15 DUSP16 DUSP2 DUSP23 DUSP26 DUSP28 DUSP5 DUSP8 DUT DVL1 DYRK1A E2F1 EARS2 EBF1 EBP ECE1 ECHDC1 ECHS1 ECI1 ECI2 EDN1 EDNRA EDNRB EEF1AKMT1 EEF1AKMT2 EEF1AKMT3 EEF2 EGF EGFR EGLN1 EGLN2 EGLN3 EHHADH EHMT1 EIF1 EIF1AX EIF1AY EIF2AK2 EIF2AK3 EIF2B1 EIF2B2 EIF2B3 EIF2B5 EIF2S1 EIF2S2 EIF2S3 EIF4E EIF5A ELF1 ELF2 ELF3 ELF4 ELF5 ELK1 ELK3 ELOC ELOVL1 ELOVL2 ELOVL6 ELP1 ELSPBP1 ENC1 ENO1 ENO2 ENO3 ENO4 ENPP6 ENPP7 ENTPD1 ENTPD2 ENTPD3 ENTPD4 ENTPD6 ENTPD7 ENTPD8 EP300 EPB41 EPHX1 EPHX2 EPO EPOR EPRS1 ERBB2 ERBB3 ERBB4 ERBIN EREG ERP29 ERRFI1 ESD ESR1 ESR2 ETNK1 ETNK2 ETS1 ETS2 ETV4 EXT1 EXT2 EXTL1 EXTL2 EXTL3 EYA4 F10 F11 F11R F13A1 F13B F2 F2R F2RL2 F2RL3 F3 F7 F8 F9 FAAH FADD FADS2 FADS6 FAM20B FARS2 FAS FASLG FBP1 FBP2 FCSK FDFT1 FECH FGA FGB FGF1 FGF10 FGF11 FGF12 FGF13 FGF14 FGF16 FGF17 FGF18 FGF19 FGF2 FGF20 FGF21 FGF22 FGF23 FGF4 FGF5 FGF6 FGF7 FGF9 FGFR1 FGFR2 FGFR3 FGFR4 FGG FICD FKBP5 FLAD1 FLT1 FLT4 FMO1 FMO2 FMO3 FMO4 FMO5 FNBP1 FNTB FOS FOSL1 FOXG1 FOXH1 FOXO1 FOXO3 FOXO4 FPGS FPGT FRS2 FTSJ1 FYN FZD1 FZD10 FZD2 FZD3 FZD4 FZD5 FZD6 FZD7 FZD8 FZD9 G6PC1 G6PC2 GAB1 GADL1 GALE GALK2 GALM GALT GAMT GAPDH GAPDHS GART GAS2 GATA1 GATA3 GATA4 GATA5 GATA6 GATM GBE1 GCDH GCH1 GCK GCLC GCLM GDE1 GDNF GDPD1 GFPT1 GFPT2 GFRA2 GFRA3 GFRA4 GFUS GGCT GGH GGPS1 GGT1 GGT5 GGT6 GGT7 GH1 GH2 GHR GK GK2 GK5 GLB1 GLB1L3 GLCE GLG1 GLRX GLS GLUD1 GLUD2 GLUL GMDS GMPPA GMPPB GMPS GNA11 GNA12 GNA13 GNA14 GNA15 GNAI1 GNAI2 GNAI3 GNAL GNAO1 GNAQ GNAS GNAT1 GNAZ GNB1 GNB2 GNB3 GNB4 GNB5 GNE GNG10 GNG11 GNG12 GNG13 GNG2 GNG3 GNG4 GNG5 GNG7 GNPAT GNPDA1 GNPDA2 GNPNAT1 GOSR1 GOSR2 GOT1 GOT2 GPAM GPAT2 GPAT3 GPAT4 GPD1 GPD2 GPHN GPI GPLD1 GPR37 GPT GPT2 GPX1 GPX2 GPX3 GPX4 GPX5 GPX6 GPX7 GPX8 GRB10 GRB14 GRB2 GRB7 GRIP1 GRK2 GRK3 GRK4 GRK5 GRK6 GSC GSK3A GSK3B GSR GSS GSTA1 GSTA2 GSTA3 GSTA4 GSTA5 GSTK1 GSTM1 GSTM2 GSTM3 GSTM4 GSTM5 GSTO1 GSTO2 GSTT1 GSTZ1 GUCY1A1 GUCY1A2 GUCY1B1 GYG1 GYG2 GYS1 GYS2 H2BW2 HAAO HACD1 HACD2 HACD3 HADH HADHA HAND1 HAND2 HARS1 HARS2 HBEGF HCK HDAC1 HDAC10 HDAC11 HDAC2 HDAC3 HDAC4 HDAC5 HDAC7 HDAC8 HDC HERPUD1 HGF HIF1A HIF1AN HIPK1 HK1 HK2 HK3 HLCS HMBS HMGCR HMGCS1 HMGCS2 HMOX1 HNF1A HNF4A HNRNPA1 HNRNPA2B1 HOXC9 HPGDS HPRT1 HRAS HS2ST1 HS3ST1 HS3ST2 HS3ST3A1 HS3ST3B1 HS3ST4 HS3ST5 HS3ST6 HS6ST1 HS6ST2 HS6ST3 HSCB HSD17B10 HSD17B11 HSD17B12 HSD17B14 HSD17B3 HSD17B4 HSD17B7 HSD17B8 HSD3B1 HSD3B2 HSD3B7 HSF1 HSP90AA1 HSP90AB1 HSP90B1 HSPA12A HSPA12B HSPA13 HSPA1L HSPA2 HSPA4L HSPA5 HSPA6 HSPA8 HSPA9 HSPB2 HSPB3 HSPB6 HSPB7 HSPB8 HSPD1 HSPE1 HSPG2 HSPH1 IARS1 IARS2 ICAM1 ICMT ICOS IDI1 IDI2 IDO2 IFNG IGBP1 IGF1 IGF1R IGF2 IGFBP1 IGFBP2 IGFBP3 IGFBP4 IGFBP5 IGFBP6 IGSF5 IKBKB IKBKE IKBKG IL11 IL18 IL1A IL1B IL1RN IL2 IL2RA IL2RB IL2RG IL33 IL36A IL36B IL36G IL36RN IL38 IL6 IL6R IL6ST IL7 IL7R IMPA1 IMPA2 IMPDH1 INHA INHBA INHBB INHBC INPP4A INPP5A INPP5B INPP5D INPP5E INPP5F INPP5J INPP5K INPPL1 IP6K2 IP6K3 IPMK IPPK IRAK1 IRF7 IRS1 IRS2 ITGA2 ITGA2B ITGA3 ITGA4 ITGA5 ITGB2 ITGB3 ITPK1 ITPKA ITPKB ITPKC ITPR1 ITPR2 ITPR3 IVD IYD JAK1 JAK2 JAK3 JAM2 JMJD7-PLA2G4B JUN JUNB JUND KCNH2 KCNN1 KCNN3 KCNN4 KCNQ3 KDR KDSR KEAP1 KIT KITLG KL KLF2 KLK1 KLK10 KLK11 KLK12 KLK13 KLK15 KLK2 KLK3 KLK4 KLK5 KLK6 KLK7 KLK8 KLK9 KLKB1 KMO KNG1 KRAS KYNU L3HYPDH LARS2 LBR LCK LCLAT1 LCT LDHA LDHB LDHC LEF1 LIAS LIF LIMK1 LIMK2 LIPE LIPG LIPT1 LIPT2 LLGL1 LMNA LPA LPAR1 LPAR2 LPAR3 LPAR4 LPAR5 LPAR6 LPCAT1 LPCAT2 LPCAT3 LPGAT1 LPIN1 LPIN2 LPIN3 LPL LRAT LRP1 LRP6 LSS LTA LTA4H LYN LYZ MAF MAFF MAFG MAFK MAGI2 MAK MAOA MAOB MAP2K1 MAP2K2 MAP2K3 MAP2K4 MAP2K5 MAP2K7 MAP3K1 MAP3K10 MAP3K11 MAP3K12 MAP3K13 MAP3K2 MAP3K3 MAP3K4 MAP3K5 MAP3K6 MAP3K7 MAP3K8 MAP3K9 MAP4K1 MAP4K4 MAPDA MAPK1 MAPK10 MAPK11 MAPK12 MAPK13 MAPK14 MAPK15 MAPK3 MAPK4 MAPK6 MAPK7 MAPK8 MAPK9 MAPKAPK2 MAPKAPK3 MARK2 MARS2 MAT1A MAT2A MAT2B MAX MBOAT1 MBOAT2 MC1R MCEE MCL1 MDH1 MDH1B MDH2 MDM2 MDP1 ME1 ME2 MED1 MEF2A MEF2B MEF2C MEF2D MET MGLL MGMT MGST1 MGST2 MGST3 MICAL1 MICAL2 MIF MINPP1 MIP MITF MLST8 MMP1 MMP10 MMP11 MMP13 MMP14 MMP15 MMP16 MMP17 MMP19 MMP2 MMP20 MMP21 MMP23B MMP25 MMP26 MMP27 MMP28 MMP3 MMP7 MMP8 MMP9 MMUT MOCOS MOCS2 MOCS3 MOGAT1 MOGAT3 MPDZ MPI MPPE1 MPRIP MRAS MRE11 MRI1 MRM2 MSMO1 MSR1 MTHFD1 MTHFD2 MTHFD2L MTHFR MTHFS MTM1 MTMR1 MTMR14 MTMR2 MTMR3 MTMR4 MTMR6 MTMR7 MTMR8 MTMR9 MTOR MTR MVD MVK MYC MYH1 MYH11 MYH13 MYH14 MYH3 MYH4 MYH9 MYL1 MYL10 MYL11 MYL12A MYL12B MYL3 MYL4 MYL6B MYL7 MYL9 MYLK MYLK2 MYLK3 NAA10 NAAA NADK NADK2 NADSYN1 NAIP NAMPT NANP NAPA NAPB NAPEPLD NARS1 NARS2 NCK1 NCK2 NCOA1 NCOR2 NDST1 NDST2 NDST3 NECTIN1 NECTIN2 NECTIN3 NEDD4 NFATC1 NFATC4 NFE2L2 NFKB1 NFKB2 NFKBIA NFKBIB NFKBID NFKBIE NFS1 NGF NGFR NKX2-5 NME1 NME2 NME3 NME4 NME5 NME6 NME7 NMNAT1 NMNAT2 NMNAT3 NMRK1 NMRK2 NNT NODAL NOG NOS1 NOS2 NOSTRIN NOTUM NOX4 NPPA NPR1 NPR2 NPR3 NQO1 NQO2 NR1I2 NR1I3 NR3C2 NRAS NRG1 NRG2 NRG3 NRG4 NRIP1 NRP1 NRP2 NRTN NSDHL NSUN4 NT5C NT5C1A NT5C1B NT5C2 NT5C3A NT5C3B NT5E NT5M NTF3 NTF4 NTRK1 NTRK2 NTRK3 NUDT1 NUDT11 NUDT12 NUDT15 NUDT18 NUDT2 NUDT3 NUDT4 NUDT5 NUDT9 NXN OCLN OCRL ODC1 ODF1 ONECUT1 ORM1 ORM2 OTC OXSM P2RY1 P2RY11 P2RY12 P2RY4 P2RY6 P4HB P4HTM PABPC4 PADI1 PADI2 PADI3 PADI4 PAFAH1B1 PAFAH1B2 PAFAH1B3 PAH PAICS PAK1 PAK2 PAK3 PAK4 PAK5 PAK6 PALD1 PALM2AKAP2 PARK7 PARP11 PARP14 PARP15 PARP16 PARP2 PARP3 PARP6 PARP8 PARP9 PARS2 PATJ PAWR PAX3 PAX5 PAX6 PCBD1 PCBD2 PCCA PCK1 PCYOX1 PCYT1A PCYT1B PCYT2 PDCD1 PDE10A PDE11A PDE12 PDE1A PDE1B PDE1C PDE2A PDE3A PDE3B PDE4A PDE4B PDE4D PDE5A PDE6A PDE6B PDE6C PDE6D PDE6G PDE6H PDE7A PDE7B PDE8A PDE8B PDE9A PDGFA PDGFB PDGFC PDGFD PDGFRA PDGFRB PDHA1 PDHA2 PDHB PDIA3 PDLIM7 PDPK1 PDSS1 PDSS2 PDXP PFAS PGAM1 PGAM4 PGAM5 PGF PGM1 PGM2 PGM2L1 PGM3 PGM5 PGS1 PHGDH PHOSPHO1 PI4K2B PI4KA PI4KB PIAS4 PICK1 PIGF PIK3AP1 PIK3C2A PIK3C2B PIK3C2G PIK3CA PIK3CB PIK3CD PIK3CG PIK3R1 PIK3R2 PIK3R3 PIK3R4 PIK3R5 PIK3R6 PIKFYVE PIM1 PINX1 PIP4K2A PIP4K2B PIP4K2C PIP4P1 PIP4P2 PIP5K1A PIP5K1B PIP5K1C PIP5KL1 PITX2 PKIA PKIB PKIG PKN1 PLA1A PLA2G10 PLA2G12A PLA2G12B PLA2G1B PLA2G2A PLA2G2C PLA2G2D PLA2G2E PLA2G2F PLA2G3 PLA2G4A PLA2G4B PLA2G4C PLA2G4D PLA2G4E PLA2G4F PLA2G5 PLA2G6 PLAAT4 PLB1 PLCB1 PLCB2 PLCB4 PLCD1 PLCD3 PLCD4 PLCE1 PLCG1 PLCG2 PLCH2 PLCL1 PLCL2 PLCZ1 PLD1 PLD2 PLD3 PLD4 PLD6 PLK1 PLN PLPP1 PLPP2 PLPP3 PLPP4 PLPP5 PLPP6 PLPP7 PLPPR2 PLPPR4 PMEPA1 PMM1 PMM2 PMPCA PMVK PNLIP PNLIPRP3 PNMT PNP PNPLA2 PNPLA3 PNPLA5 PNPLA7 PNPLA8 PNPO POMC POMK PON1 POR PORCN POT1 PPARG PPARGC1A PPAT PPCDC PPCS PPFIA1 PPFIA2 PPFIA3 PPFIA4 PPFIBP2 PPIB PPIP5K1 PPIP5K2 PPM1H PPM1J PPM1K PPM1L PPME1 PPP1CA PPP1CB PPP1CC PPP1R10 PPP1R11 PPP1R12A PPP1R12B PPP1R12C PPP1R13B PPP1R14A PPP1R14B PPP1R14C PPP1R14D PPP1R16B PPP1R1A PPP1R1B PPP1R1C PPP1R3A PPP1R3C PPP1R3D PPP1R7 PPP1R8 PPP2CA PPP2CB PPP2R1A PPP2R1B PPP2R2A PPP2R2B PPP2R2C PPP2R2D PPP2R3A PPP2R5B PPP2R5C PPP2R5E PPP3CA PPP3CB PPP3CC PPP3R1 PPP3R2 PPP4C PPP4R1 PPP5C PPT1 PPTC7 PRDX6 PRKAA1 PRKAA2 PRKAB1 PRKAB2 PRKACA PRKACB PRKACG PRKAG1 PRKAG2 PRKAR1A PRKAR1B PRKAR2A PRKAR2B PRKCA PRKCB PRKCD PRKCE PRKCG PRKCH PRKCI PRKCQ PRKCZ PRKD1 PRKG1 PRKG2 PRKX PRL PRMT1 PRMT3 PRMT5 PRMT8 PROC PROK1 PROS1 PRP4K PRPS1 PRPS2 PRUNE1 PRXL2B PSAT1 PSEN1 PSEN2 PSENEN PSPH PSPN PSTK PTDSS2 PTEN PTGDS PTGER2 PTGES PTGES2 PTGES3 PTGIS PTGR3 PTGS1 PTGS2 PTK2 PTK2B PTPA PTPMT1 PTPN1 PTPN11 PTPN12 PTPN13 PTPN2 PTPN20 PTPN22 PTPN23 PTPN6 PTPN7 PTPRC PTPRF PTPRJ PTPRM PTPRN PTPRT PTS PXN PXYLP1 PYCR1 PYCR2 PYCR3 QPRT QRSL1 RAB13 RAC1 RAC2 RAC3 RAF1 RALA RALB RAMP2 RAMP3 RAP1A RAP1B RAP1GAP RAP2A RAP2B RAPGEF1 RASA1 RB1 RBP1 RBP2 RBP3 RBP4 RBP5 RBP7 RBX1 RCAN1 RCAN2 RCAN3 RDH10 RDH11 RDH12 RDH13 RDH14 RDH16 RDH5 RDH8 RECQL RECQL4 RELA REN RET RFK RGN RHOA RHOB RHOC RHOD RHOF RHOG RHOH RHOJ RHOQ RHOT1 RHOT2 RHOU RHOV RIPK1 RLBP1 RLN1 RLN2 RND2 RND3 RNF111 RNF41 RNGTT ROCK1 ROCK2 RPE65 RPS6KA1 RPS6KA2 RPS6KA3 RPS6KA4 RPS6KA5 RPS6KA6 RPS6KB1 RPS6KB2 RPS6KC1 RPTOR RRAS RRAS2 RRM1 RRM2 RRM2B RUNX1 RUNX2 RUNX3 RXFP1 RXRA RXRB RXRG RYR3 S100A8 SAA4 SACS SARS2 SC5D SCAND1 SCARB1 SCD SCD5 SCNN1A SCNN1B SCNN1G SCP2 SDC1 SDC2 SDR16C5 SDR9C7 SDS SEC16A SELE SELENOI SELENOT SELPLG SEPHS1 SEPHS2 SEPSECS SERPINA1 SERPINC1 SERPINE1 SET SFN SGK1 SGMS1 SGMS2 SGPP1 SGPP2 SH2B2 SH2D2A SHC1 SHC2 SHC3 SHE SHF SHMT1 SHMT2 SI SIRPA SKI SLC12A2 SLC25A42 SLC27A1 SLC27A3 SLC27A4 SLC27A5 SLC27A6 SLC2A1 SLC2A14 SLC2A2 SLC2A3 SLC2A4 SLC2A5 SLC2A8 SLC35A2 SLC4A10 SLC4A11 SLC4A5 SLC7A1 SLC8A1 SLC8A2 SLC8A3 SLC9A1 SLC9A2 SLC9A3 SLC9A5 SLC9A6 SLC9A8 SMAD1 SMAD2 SMAD3 SMAD4 SMAD5 SMAD6 SMAD7 SMAD9 SMARCA1 SMOX SMPD3 SMPD4 SMPDL3A SMPDL3B SMS SMURF1 SNAP25 SNTA1 SNTB1 SNTB2 SNW1 SOCS1 SOCS2 SOCS3 SOCS4 SOCS5 SOCS6 SOCS7 SOD1 SOD3 SORCS1 SOS1 SOS2 SOX10 SP1 SPHK2 SPR SPRY1 SPTLC1 SPTLC2 SPTLC3 SPTSSA SPTSSB SQLE SQSTM1 SRC SRD5A1 SRD5A3 SRF SRM SSH3 STAT1 STAT3 STAT5A STAT5B STIP1 STMN2 STUB1 STX16 STX4 STYXL1 SULT1A2 SULT1B1 SULT1C2 SULT1C4 SULT1E1 SULT2A1 SULT4A1 SUMO1 SUV39H2 SYNJ1 SYNJ2 TAB1 TARS1 TARS2 TARS3 TAT TBK1 TBP TBX5 TBXAS1 TCF3 TCF4 TCF7L1 TCF7L2 TDO2 TDP2 TEK TERF1 TERF2 TERF2IP TERT TFAP2A TFAP2B TFAP2C TFAP2D TFAP2E TFE3 TFPI TGFA TGFB1 TGFB2 TGFB3 TGFBR1 TGFBR2 TGFBR3 TH THBD THBS1 THEM4 THEM5 THTPA TIAM1 TINF2 TIPARP TJP2 TJP3 TK1 TK2 TKFC TLR9 TLX2 TM7SF2 TMEFF2 TMLHE TNF TNFRSF10A TNFRSF10B TNFRSF11B TNFRSF12A TNFRSF14 TNFRSF1A TNFRSF1B TNFRSF21 TNFSF10 TNFSF12 TNFSF14 TNFSF15 TNIP1 TNKS2 TNS3 TP53 TPH1 TPH2 TPK1 TPO TPP1 TPTE TPTE2 TRADD TRAF2 TRAF6 TRAP1 TRAT1 TREH TSEN15 TSEN2 TSEN34 TSEN54 TTK TTN TXN TXNDC12 TXNDC2 TXNRD1 TXNRD2 TYK2 TYMS UAP1 UBAC2 UBE2B UBE2C UBE2D1 UBE2D2 UBE2D3 UBE2D4 UBE2E1 UBE2E2 UBE2E3 UBE2F UBE2G1 UBE2G2 UBE2H UBE2I UBE2J1 UBE2J2 UBE2K UBE2L3 UBE2L6 UBE2M UBE2N UBE2O UBE2Q2 UBE2R2 UBE2S UBE2T UBE2V1 UBE2V2 UBE2W UBE2Z UBLCP1 UCK1 UCK2 UCKL1 UFSP1 UFSP2 UGDH UGP2 UGT1A3 UGT1A4 UGT1A5 UGT1A6 UGT2A1 UGT2B10 UGT2B11 UGT2B15 UGT2B17 UGT2B28 UGT2B4 UGT2B7 UGT8 UPB1 UPP1 UPP2 UPRT URAD UROD UROS USP14 UST UXS1 VAMP3 VAPA VARS1 VARS2 VAV1 VCAM1 VCL VCP VDR VEGFA VEGFB VEGFC VEGFD VHL VTI1A VTI1B WARS1 WARS2 WBP11 WNT11 WNT3 XDH XIAP XRCC6 XYLT1 XYLT2 YAP1 YARS1 YARS2 YBX3 YKT6 YWHAB YWHAE YWHAG YWHAH YWHAQ YWHAZ ZC3HAV1 ZFYVE9 ZNF423 ZRANB3

Column: atv-41-2149-s002.xlsx-Table_IV-Unnamed_36
Genes (2136): AADAC AANAT AARS2 AASDHPPT ABCC2 ABCC4 ABHD12 ABHD2 ABHD3 ABHD5 ABHD6 ABL1 ABL2 ACAA1 ACAA2 ACACA ACACB ACADM ACAT1 ACAT2 ACE ACE2 ACER1 ACER2 ACER3 ACKR5 ACMSD ACOT1 ACOT2 ACOT4 ACOT7 ACOT9 ACP1 ACP3 ACP5 ACSBG1 ACSBG2 ACSL1 ACSL3 ACSL4 ACSL6 ACSS1 ACSS2 ACTB ACTC1 ACTG1 ACTG2 ACTN1 ACTN2 ACTN4 ACVR1 ACVR1B ACVR1C ADA ADA2 ADCY1 ADCY2 ADCY3 ADCY6 ADCY9 ADH1A ADH4 ADH7 ADI1 ADM ADPGK ADRA1A ADRA1D ADRA2A ADRA2B ADRA2C ADRB1 ADRB2 ADRB3 ADSS1 AFDN AFMID AGPAT1 AGPAT2 AGPAT3 AGPAT4 AGT AGTR1 AGTR2 AGXT AHCY AHCYL1 AHCYL2 AHR AHRR AICDA AIFM1 AIP AK1 AK4 AK5 AK7 AK9 AKAP1 AKAP10 AKAP12 AKAP13 AKAP14 AKAP17A AKAP3 AKAP4 AKAP5 AKAP6 AKAP7 AKAP8 AKAP9 AKR1B10 AKR1B15 AKR1C3 AKR1C4 AKR1D1 AKR7A2 AKT1 AKT1S1 AKT2 AKT3 ALAD ALAS2 ALB ALDH16A1 ALDH18A1 ALDH1A1 ALDH1A2 ALDH1A3 ALDH1B1 ALDH1L1 ALDH1L2 ALDH3B1 ALDH3B2 ALDH5A1 ALDH7A1 ALDOB ALDOC ALG1 ALG13 ALG14 ALG5 ALG8 ALOX12 ALOX12B ALOX15 ALOX15B ALOX5 ALOXE3 ALPL AMACR AMD1 AMHR2 ANGPT1 ANGPT2 ANGPT4 ANGPTL1 ANKRA2 AOX1 APAF1 APEX1 APH1A APH1B APIP APLN APLNR APOBEC1 APOBEC2 APOBEC3A APOBEC3F APOBEC3G APOBEC3H APOC2 APOC3 APOC4 APOD APOE APOF APOL1 AQP10 AQP11 AQP2 AQP3 AQP4 AQP5 AQP6 AQP7 AQP8 AQP9 ARAF AREG ARG1 ARG2 ARHGDIB ARHGEF1 ARHGEF10 ARHGEF11 ARHGEF15 ARHGEF2 ARHGEF3 ARHGEF4 ARHGEF5 ARHGEF9 ART1 ARTN ASAH2 ASAH2B ASIC2 ASMT ASNS ASS1 ATF2 ATIC ATM ATP2A1 ATP2A2 ATP2A3 AUH B3GALT6 B3GAT1 B3GAT2 B3GAT3 B4GALT7 BAAT BACH1 BAD BAK1 BAX BBOX1 BCKDHA BCL2 BCL2A1 BCL2L1 BCL2L10 BCL2L11 BCL6 BCO1 BCO2 BDH2 BDKRB2 BDNF BET1L BHMT BHMT2 BID BIRC3 BIRC5 BIRC6 BMP1 BMP2 BMP3 BMP4 BMP5 BMP6 BMP7 BMP8A BMP8B BMPR1A BMPR2 BORCS8-MEF2B BPGM BPNT1 BPNT2 BRAF BRCA1 BTC CA3 CACNA1A CACNA1B CACNA1C CACNA1E CACNA1G CACNA1H CACNA1I CACNA2D1 CACNA2D2 CACNA2D3 CACNA2D4 CACNB1 CACNB2 CACNB3 CACNB4 CACNG1 CACNG2 CACNG3 CACNG4 CACNG5 CACNG6 CACNG7 CACNG8 CAD CALCRL CAMK1 CAMK1D CAMK1G CAMK2A CAMK2B CAMK2D CAMK2G CAMK4 CANT1 CAPN10 CAPN11 CAPN2 CAPN5 CAPN7 CAPN8 CAPNS1 CARS2 CASK CASP1 CASP10 CASP12 CASP14 CASP2 CASP3 CASP5 CASP6 CASP7 CASP8 CASP9 CASQ1 CAT CAV1 CAV3 CBL CBR1 CCL11 CCL2 CCL5 CCN1 CCN2 CCNA1 CCNA2 CCND1 CCND3 CCNE1 CCNE2 CCR2 CCR3 CCT7 CD28 CD36 CD40 CD40LG CD80 CD86 CDA CDADC1 CDC25A CDC25B CDC25C CDC42 CDIPT CDK1 CDK18 CDK2 CDK5R1 CDK6 CDK7 CDK8 CDKN1A CDKN1B CDKN2A CDS1 CDS2 CDYL CEBPA CEBPB CEPT1 CER1 CES3 CES4A CFH CHAC1 CHAC2 CHDH CHKB CHP1 CHPF CHRM1 CHRM2 CHRM3 CHRM5 CHRNA1 CHRNA3 CHRNA4 CHRNA5 CHRNA6 CHRNA9 CHRNB1 CHRNB2 CHRNB3 CHRNB4 CHRND CHRNE CHRNG CHST1 CHST10 CHST11 CHST12 CHST13 CHST14 CHST15 CHST2 CHST4 CHST5 CHST7 CHST9 CHSY1 CHSY3 CHUK CILP CISH CITED2 CKB CKM CKMT2 CLDN1 CLDN10 CLDN11 CLDN14 CLDN16 CLDN18 CLDN2 CLDN20 CLDN22 CLDN23 CLDN3 CLDN4 CLDN5 CLDN6 CLDN7 CLDN9 CLIC2 CLPP CMAS CMPK1 CNGA2 CNGA3 CNGB1 CNGB3 CNKSR3 CNR1 CNR2 COASY COL10A1 COL1A1 COL1A2 COL5A3 COPS5 COQ2 COQ3 COX10 CPS1 CPSF1 CPSF3 CPSF4 CPT1A CPT1B CPT1C CPT2 CRADD CRCP CREB1 CREB3L3 CREB5 CREBBP CRIPTO CRK CRKL CRYAB CSAD CSF1 CSF2RB CSGALNACT1 CSGALNACT2 CSK CSNK1A1 CSNK1D CSNK2A1 CSNK2A2 CSTF1 CSTF2 CSTF3 CTF1 CTH CTNNA1 CTNNB1 CTPS1 CTSD CUL2 CUL3 CXCL12 CXCL8 CXCR4 CXCR5 CYCS CYP11A1 CYP11B1 CYP11B2 CYP17A1 CYP19A1 CYP1A2 CYP1B1 CYP21A2 CYP26A1 CYP26B1 CYP27B1 CYP2B6 CYP2C19 CYP2C8 CYP2C9 CYP2D6 CYP2F1 CYP2R1 CYP2S1 CYP2U1 CYP3A4 CYP3A5 CYP3A7 CYP46A1 CYP4A11 CYP4A22 CYP4F11 CYP4X1 CYP4Z1 CYP51A1 CYP7A1 CYP7B1 CYP8B1 DAGLA DAGLB DAPK1 DARS1 DARS2 DAXX DBH DBT DCN DCT DDC DDHD2 DDX3X DEGS2 DFFA DFFB DGAT1 DGAT2 DGAT2L6 DHCR24 DHCR7 DHDDS DHFR DHFR2 DHPS DHRS11 DHRS3 DHRS4 DHRS9 DIABLO DIRAS3 DKC1 DKK1 DLD DLG4 DMD DNAJA1 DNAJA2 DNAJA3 DNAJB1 DNAJB11 DNAJB12 DNAJB14 DNAJB2 DNAJB5 DNAJB6 DNAJB7 DNAJB8 DNAJB9 DNAJC1 DNAJC11 DNAJC12 DNAJC13 DNAJC16 DNAJC17 DNAJC19 DNAJC2 DNAJC22 DNAJC24 DNAJC25 DNAJC27 DNAJC28 DNAJC3 DNAJC30 DNAJC4 DNAJC5 DNAJC5B DNAJC5G DNAJC7 DNAJC8 DNAJC9 DNM2 DNTT DOCK1 DOHH DOK1 DOK2 DOK3 DOK5 DOK6 DOK7 DOLK DOT1L DPAGT1 DPEP1 DPEP2 DPEP3 DPH6 DPM2 DPYD DPYS DPYSL2 DSE DSEL DTD2 DUSP1 DUSP10 DUSP11 DUSP12 DUSP14 DUSP15 DUSP16 DUSP2 DUSP23 DUSP26 DUSP28 DUSP5 DUSP8 DUT DVL1 DYRK1A E2F1 EARS2 EBF1 EBP ECE1 ECHDC1 ECI2 EDN1 EDNRA EDNRB EEF1AKMT1 EEF1AKMT3 EGF EGFR EGLN1 EGLN2 EGLN3 EHHADH EHMT1 EIF1 EIF1AX EIF1AY EIF2AK2 EIF2AK3 EIF2B1 EIF2B2 EIF2B3 EIF2B5 EIF2S1 EIF2S2 EIF2S3 EIF4E EIF5A ELAVL1 ELF1 ELF2 ELF3 ELF5 ELK1 ELK3 ELOB ELOC ELOVL1 ELOVL2 ELOVL6 ELP1 ELSPBP1 ENC1 ENDOG ENO1 ENO2 ENO3 ENO4 ENPP6 ENPP7 ENTPD1 ENTPD2 ENTPD3 ENTPD4 ENTPD6 ENTPD7 EP300 EPB41 EPHX1 EPHX2 EPOR EPRS1 ERBB2 ERBB3 ERBB4 ERBIN EREG ERP29 ERRFI1 ESD ESR1 ESR2 ETNK1 ETNK2 ETS1 ETS2 ETV4 EXT1 EXT2 EXTL1 EXTL2 EXTL3 F10 F11 F11R F12 F13A1 F2R F2RL2 F2RL3 F3 F5 F7 F8 FAAH FAAH2 FADD FADS2 FADS6 FARSB FAS FASLG FASN FCSK FDFT1 FGA FGF1 FGF10 FGF11 FGF12 FGF13 FGF14 FGF16 FGF18 FGF2 FGF20 FGF22 FGF23 FGF4 FGF5 FGF7 FGF9 FGFR1 FGFR2 FGFR3 FGFRL1 FICD FIG4 FKBP5 FLT1 FLT4 FMO1 FMO2 FMO4 FNBP1 FNTB FOS FOSL1 FOXG1 FOXH1 FOXO1 FOXO3 FOXO4 FPGS FPGT FRS2 FTSJ1 FZD1 FZD10 FZD2 FZD3 FZD4 FZD5 FZD6 FZD7 FZD8 G6PC1 G6PC2 GAB1 GADL1 GALE GALK2 GALM GALT GAMT GAPDH GAPDHS GART GAS2 GATA1 GATA2 GATA3 GATA4 GATA5 GATA6 GATM GBE1 GCDH GCH1 GCK GCLC GCLM GDE1 GDNF GDPD1 GFPT1 GFPT2 GFRA1 GFRA2 GFRA3 GFRA4 GGCT GGH GGT5 GGT6 GGT7 GHR GK GK5 GLB1 GLB1L3 GLG1 GLRX GLS GLS2 GLUD2 GMDS GMPPB GMPS GNA12 GNA13 GNA14 GNA15 GNAI1 GNAI2 GNAI3 GNAL GNAO1 GNAQ GNAT1 GNAZ GNB1 GNB1L GNB2 GNB3 GNB4 GNB5 GNE GNG10 GNG12 GNG2 GNG3 GNG4 GNG5 GNG7 GNPDA1 GNPDA2 GNPNAT1 GOSR1 GOT1 GOT2 GPAM GPAT2 GPAT3 GPAT4 GPD1 GPD2 GPHN GPLD1 GPR37 GPT2 GPX2 GPX3 GPX4 GPX5 GPX6 GPX7 GPX8 GRB10 GRB2 GRB7 GRIP1 GRK2 GRK4 GRK5 GRK6 GSR GSS GSTA1 GSTA3 GSTA4 GSTK1 GSTM1 GSTM2 GSTM3 GSTM4 GSTM5 GSTO2 GSTT1 GSTZ1 GUCY1A1 GUCY1A2 GUCY1B1 GUCY2C GUCY2D GUCY2F GYG1 GYG2 GYS1 GYS2 H2BW2 HAAO HACD2 HACD3 HADH HAND1 HAND2 HARS1 HBEGF HCK HDAC1 HDAC10 HDAC11 HDAC2 HDAC3 HDAC4 HDAC6 HDAC7 HDAC8 HGF HIF1A HIF1AN HIPK1 HK1 HK2 HK3 HLCS HMBS HMGCR HMGCS1 HNF4A HNRNPA1 HNRNPA2B1 HOXC9 HPGDS HPRT1 HRAS HS2ST1 HS3ST1 HS3ST2 HS3ST3A1 HS3ST3B1 HS3ST4 HS3ST5 HS3ST6 HS6ST1 HS6ST2 HS6ST3 HSCB HSD17B1 HSD17B10 HSD17B11 HSD17B12 HSD17B13 HSD17B14 HSD17B3 HSD17B4 HSD17B7 HSD3B1 HSD3B7 HSF1 HSP90AA1 HSP90AB1 HSP90B1 HSPA12A HSPA12B HSPA13 HSPA14 HSPA1L HSPA2 HSPA4 HSPA4L HSPA8 HSPA9 HSPB2 HSPB3 HSPB6 HSPB7 HSPB8 HSPD1 HSPE1 HSPH1 HTRA2 IARS1 IARS2 ICAM1 ICMT ICOS IDI1 IDO1 IDO2 IFNG IGBP1 IGF1 IGF1R IGF2 IGFBP1 IGFBP3 IGFBP4 IGFBP5 IGFBP7 IGSF5 IKBKB IKBKE IKBKG IL11 IL18 IL1A IL1B IL1RN IL2 IL2RA IL2RB IL2RG IL33 IL36A IL36B IL36G IL36RN IL37 IL38 IL6 IL6R IL6ST IL7 IL7R ILKAP IMPA1 IMPDH1 INHA INHBC INPP1 INPP4A INPP4B INPP5A INPP5B INPP5D INPP5E INPP5J INPP5K INPPL1 IP6K1 IP6K2 IP6K3 IPMK IRAK1 IRS1 ITGA2 ITGA2B ITGA3 ITGA5 ITGB1 ITGB3 ITPK1 ITPKB ITPKC ITPR1 ITPR2 ITPR3 IVD IYD JAK1 JAK2 JAK3 JAM3 JMJD7-PLA2G4B JUN JUND KCNH2 KCNN1 KCNN2 KCNN3 KCNN4 KCNQ3 KDR KEAP1 KHK KITLG KL KLB KLF2 KLK10 KLK11 KLK12 KLK13 KLK15 KLK2 KLK3 KLK4 KLK5 KLK6 KLK7 KLK8 KLK9 KLKB1 KMO KNG1 KRAS KYNU L3HYPDH LARS2 LBR LCK LCLAT1 LCT LDHA LDHB LEF1 LIAS LIF LIMK1 LIPG LIPT2 LLGL1 LPAR1 LPAR2 LPAR4 LPAR5 LPCAT1 LPCAT2 LPCAT3 LPGAT1 LPIN1 LPIN2 LPIN3 LPL LRAT LRP5 LSS LTA LTA4H LTC4S LYN LYZ MAF MAFG MAFK MAGI2 MAK MAOA MAP2K1 MAP2K2 MAP2K3 MAP2K4 MAP2K5 MAP2K6 MAP2K7 MAP3K1 MAP3K11 MAP3K12 MAP3K13 MAP3K2 MAP3K3 MAP3K5 MAP3K6 MAP3K7 MAP3K8 MAP3K9 MAP4K1 MAP4K4 MAPK1 MAPK10 MAPK11 MAPK12 MAPK13 MAPK14 MAPK15 MAPK3 MAPK4 MAPK6 MAPK7 MAPK8 MAPK9 MAPKAPK2 MAPKAPK3 MARS2 MAT1A MAT2A MAT2B MATK MAX MBOAT1 MBOAT2 MBOAT7 MC1R MCEE MCL1 MDH1B MDM2 MDP1 ME1 ME2 ME3 MED1 MEF2B MEF2C MEF2D MET MGLL MGST1 MGST2 MICAL1 MICAL2 MICAL3 MINPP1 MIP MITF MLST8 MMP10 MMP11 MMP13 MMP14 MMP15 MMP16 MMP17 MMP19 MMP2 MMP20 MMP21 MMP23B MMP24 MMP25 MMP26 MMP27 MMP28 MMP3 MMP7 MMP8 MMUT MOCOS MOCS2 MOCS3 MPDZ MPI MPPE1 MRAS MRI1 MRM2 MSMO1 MSR1 MTHFD1 MTHFD2 MTHFD2L MTHFS MTM1 MTMR1 MTMR14 MTMR2 MTMR3 MTMR6 MTMR7 MTMR8 MTMR9 MTOR MTR MVD MVK MYC MYH1 MYH11 MYH13 MYH14 MYH6 MYH7B MYH9 MYL1 MYL10 MYL11 MYL12A MYL12B MYL2 MYL4 MYL9 MYLK MYLK3 NAA10 NAAA NADK2 NAGK NAIP NAMPT NANP NAPA NAPB NAPEPLD NAPG NARS1 NARS2 NCK1 NCK2 NCOR2 NCSTN NDST1 NDST2 NDST3 NDST4 NECTIN1 NECTIN3 NEDD4 NEK2 NFATC1 NFATC4 NFE2L2 NFKB1 NFKB2 NFKBIA NFKBIB NFKBID NFKBIE NFS1 NGF NGFR NKX2-5 NME1 NME2 NME3 NME4 NME6 NME7 NMNAT1 NMNAT2 NMNAT3 NMRK1 NMRK2 NNT NOG NOS1 NOS2 NOSTRIN NOTUM NPR3 NQO1 NR1I2 NR1I3 NR3C2 NRAS NRG1 NRG2 NRG3 NRG4 NRIP1 NRP1 NRP2 NRTN NSF NT5C NT5C1A NT5C1B NT5C2 NT5C3A NT5E NT5M NTF3 NTF4 NTRK1 NTRK2 NTRK3 NUDT1 NUDT11 NUDT12 NUDT14 NUDT15 NUDT16 NUDT18 NUDT2 NUDT3 NUDT4 NUDT5 NUDT9 OAT OCLN ODC1 ONECUT1 OPLAH ORM1 ORM2 OTC OXSM P2RY1 P2RY11 P2RY12 P2RY2 P2RY4 P2RY6 P4HB P4HTM PABPC4 PADI1 PADI2 PADI3 PADI4 PAFAH1B1 PAFAH1B2 PAFAH1B3 PAH PAICS PAK1 PAK2 PAK3 PAK4 PAK5 PALD1 PALM2AKAP2 PARD6A PARP11 PARP12 PARP15 PARP2 PARP3 PARP6 PARP8 PARP9 PARS2 PATJ PAWR PAX3 PAX5 PAX6 PCBD1 PCBD2 PCCA PCCB PCK1 PCYT1A PCYT1B PCYT2 PDCD1 PDE10A PDE11A PDE1A PDE1B PDE1C PDE2A PDE3A PDE3B PDE4A PDE4B PDE4D PDE5A PDE6A PDE6B PDE6C PDE6D PDE6G PDE6H PDE7A PDE7B PDE8A PDE8B PDE9A PDGFB PDGFC PDGFD PDGFRA PDGFRB PDHA2 PDLIM7 PDPK1 PDSS1 PDSS2 PDXP PFAS PGAM1 PGAM4 PGAM5 PGF PGK1 PGK2 PGM1 PGM2L1 PGM3 PGS1 PHGDH PHOSPHO1 PI4K2B PI4KB PIAS4 PICK1 PIGF PIK3AP1 PIK3C2A PIK3C2B PIK3C2G PIK3CA PIK3CB PIK3CG PIK3R1 PIK3R2 PIK3R3 PIK3R4 PIK3R5 PIK3R6 PIKFYVE PIM1 PINX1 PIP4K2A PIP4K2B PIP4K2C PIP4P1 PIP5K1A PIP5K1B PIP5K1C PIP5KL1 PITX2 PKIA PKIB PKIG PKN1 PLA1A PLA2G12A PLA2G12B PLA2G1B PLA2G2A PLA2G2C PLA2G2D PLA2G2E PLA2G2F PLA2G3 PLA2G4B PLA2G4C PLA2G4D PLA2G4E PLA2G4F PLA2G5 PLA2G6 PLB1 PLCB1 PLCB2 PLCB3 PLCB4 PLCD4 PLCE1 PLCG1 PLCH2 PLCL1 PLCL2 PLCZ1 PLD1 PLD2 PLD3 PLD4 PLD6 PLK1 PLN PLPP1 PLPP2 PLPP3 PLPP4 PLPP5 PLPP6 PLPP7 PLPPR2 PLPPR4 PMEPA1 PMM1 PMM2 PMPCA PNLIP PNLIPRP1 PNLIPRP3 PNPLA3 PNPLA8 PNPO PON1 POR PORCN PPARG PPCDC PPCS PPFIA1 PPFIA2 PPFIA3 PPIP5K1 PPM1H PPM1J PPM1K PPM1L PPP1CA PPP1CB PPP1CC PPP1R10 PPP1R12A PPP1R12B PPP1R13B PPP1R14C PPP1R16B PPP1R1A PPP1R1B PPP1R1C PPP1R3A PPP1R3C PPP1R3D PPP1R7 PPP1R8 PPP2CA PPP2CB PPP2R1A PPP2R1B PPP2R2A PPP2R2B PPP2R2C PPP2R2D PPP2R3A PPP2R3B PPP2R5A PPP2R5B PPP2R5C PPP2R5D PPP2R5E PPP3CA PPP3CC PPP3R1 PPP3R2 PPP4C PPP4R1 PPP5C PPT1 PPTC7 PRDX6 PRKAA1 PRKAA2 PRKAB1 PRKAB2 PRKACA PRKACB PRKACG PRKAG1 PRKAR1A PRKAR1B PRKAR2A PRKAR2B PRKCA PRKCB PRKCE PRKCG PRKCH PRKCI PRKCQ PRKCZ PRKD1 PRKG1 PRKG2 PRKX PRL PRMT1 PRMT3 PRMT5 PRMT8 PROK1 PROS1 PRP4K PRPS1 PRPS2 PRUNE1 PRXL2B PSAP PSAT1 PSEN1 PSEN2 PSENEN PSPH PSPN PTDSS2 PTEN PTGER2 PTGES PTGES2 PTGES3 PTGIS PTGR3 PTGS1 PTGS2 PTK2 PTK2B PTPA PTPMT1 PTPN1 PTPN11 PTPN12 PTPN13 PTPN2 PTPN20 PTPN22 PTPN23 PTPN6 PTPN7 PTPRF PTPRJ PTPRN PTPRT PTS PXN PXYLP1 PYCR1 PYCR2 PYCR3 QPRT QRSL1 RAB13 RAC1 RAC2 RAD54L RAF1 RALA RALB RAMP2 RAMP3 RAP1A RAP1B RAP1GAP RAP2A RAP2B RAPGEF1 RASA1 RB1 RBP1 RBP2 RBP3 RBP4 RBX1 RCAN1 RCAN2 RDH10 RDH11 RDH12 RDH13 RDH14 RDH16 RDH5 RDH8 RECQL RELA REN RET RFK RGN RHOA RHOC RHOG RHOH RHOJ RHOQ RHOT1 RHOT2 RHOU RHOV RIPK1 RLBP1 RND2 RND3 RNF111 RNF41 RNGTT ROCK1 ROCK2 RPE65 RPS6KA1 RPS6KA2 RPS6KA3 RPS6KA4 RPS6KA5 RPS6KA6 RPS6KB1 RPS6KC1 RPTOR RRAS RRAS2 RRM2 RRM2B RUNX1 RUNX2 RUNX3 RXFP1 RXRA RXRB RYR3 SAA4 SACS SAFB SARS2 SC5D SCARB1 SCD SCD5 SCNN1A SCNN1B SCNN1G SCP2 SDC1 SDC2 SDR16C5 SDR9C7 SDS SEC16A SELE SELENOT SELP SELPLG SEPHS1 SEPHS2 SEPSECS SERPINA1 SERPINC1 SERPINE1 SFN SGK1 SGMS1 SGMS2 SGPP1 SGPP2 SH2B2 SH2D2A SHC2 SHC3 SHE SHF SHMT1 SI SIRPA SKI SLC12A1 SLC25A42 SLC27A1 SLC27A2 SLC27A4 SLC27A5 SLC27A6 SLC2A14 SLC2A2 SLC2A3 SLC2A4 SLC2A8 SLC4A10 SLC4A5 SLC7A1 SLC8A1 SLC8A2 SLC8A3 SLC9A1 SLC9A2 SLC9A3 SLC9A5 SLC9A8 SMAD1 SMAD2 SMAD3 SMAD4 SMAD5 SMAD7 SMAD9 SMARCA1 SMO SMOX SMPD3 SMPD4 SMPDL3B SMS SMURF1 SNAP25 SNTA1 SNTB1 SNTB2 SNW1 SOCS1 SOCS2 SOCS4 SOCS5 SOCS6 SOD2 SOD3 SORCS1 SOS1 SOX10 SP1 SPHK2 SPR SPRY1 SPRY2 SPTAN1 SPTLC1 SPTLC2 SPTLC3 SPTSSA SQLE SQSTM1 SRA1 SRC SRD5A1 SRF SRM SSH3 STAT1 STAT3 STAT5A STIP1 STMN2 STUB1 STX16 STX4 STYXL1 SULT1A1 SULT1A2 SULT1B1 SULT1C2 SULT1C4 SULT1E1 SULT2A1 SULT4A1 SUMO1 SYMPK SYNJ1 SYNJ2 TAB1 TARS2 TARS3 TAT TBK1 TBP TBX5 TBXAS1 TCF3 TCF4 TCF7L1 TCF7L2 TDO2 TDP2 TEK TERF1 TERF2 TERF2IP TERT TFAP2A TFAP2B TFAP2C TFAP2D TFAP2E TFE3 TFPI TGFB2 TGFB3 TGFBR1 TGFBR2 TGFBR3 TGIF1 THBD THEM4 THEM5 TIE1 TIGAR TINF2 TIPARP TJP3 TK1 TK2 TKFC TLR9 TLX2 TM7SF2 TMEFF2 TMLHE TNF TNFRSF10A TNFRSF10B TNFRSF11B TNFRSF12A TNFRSF14 TNFRSF1A TNFRSF1B TNFRSF21 TNFSF10 TNFSF12 TNFSF14 TNFSF15 TNIP1 TNKS2 TNS3 TP53 TPH1 TPH2 TPI1 TPK1 TPO TPP1 TPTE TPTE2 TRADD TRAF2 TRAF4 TRAF6 TRAT1 TREH TRIO TRPT1 TSEN15 TSEN2 TSEN34 TSEN54 TTK TTN TULP2 TXNDC12 TXNDC2 TXNRD1 TYK2 TYMS UAP1 UBAC2 UBE2A UBE2B UBE2C UBE2D1 UBE2D3 UBE2E1 UBE2E2 UBE2E3 UBE2F UBE2G1 UBE2G2 UBE2H UBE2I UBE2J2 UBE2K UBE2L3 UBE2L6 UBE2M UBE2N UBE2O UBE2Q1 UBE2Q2 UBE2R2 UBE2T UBE2U UBE2V1 UBE2V2 UBE2W UBE2Z UCK1 UCK2 UCKL1 UFSP1 UGDH UGP2 UGT1A3 UGT1A4 UGT1A5 UGT1A6 UGT2B10 UGT2B11 UGT2B15 UGT2B17 UGT2B28 UGT2B4 UGT2B7 UGT8 UMPS UPB1 UPP1 UPP2 UPRT UROS USP14 UST UXS1 VAMP3 VAPA VARS2 VASP VAV1 VCL VDR VEGFA VEGFC VEGFD VHL VTI1A VTI1B WARS1 WARS2 WBP11 WNT11 WNT3 XDH XIAP XRCC5 XRCC6 XYLT1 YAP1 YARS1 YBX3 YKT6 YWHAE YWHAG YWHAH YWHAQ YWHAZ ZC3HAV1 ZFYVE9 ZNF423 ZRANB3
